Paper: PMC11015339
Source: Rummagene, which extracts columns of genes from supplementary tables. Genes are given as human symbols even where the study used another organism, and not in the table's order.

Column: mmc1.docx-0-Total_pannel
Genes (31): BCL6 CCR7 CD14 CD19 CD24 CD27 CD274 CD28 CD38 CD4 CD69 CD8A CTLA4 CXCR5 ENTPD1 FOXP3 GATA3 HAVCR2 IL2RB IL3RA IL7R ITGAE ITGAM ITGAX KLRG1 MME NCAM1 PDCD1LG2 PTPRC TBX21 THBD

Column: mmc1.docx-0-T_cell_pannel
Genes (26): BCL6 CCR7 CD24 CD27 CD274 CD28 CD38 CD4 CD69 CD8A CTLA4 CXCR5 ENTPD1 FOXP3 GATA3 HAVCR2 IL2RB IL3RA IL7R ITGAE KLRG1 MME NCAM1 PDCD1LG2 PTPRC TBX21

Column: mmc1.docx-0-B_cell_pannel
Genes (19): BCL6 CCR7 CD19 CD24 CD27 CD274 CD28 CD38 CTLA4 CXCR5 ENTPD1 HAVCR2 IL7R ITGAX MME NCAM1 PDCD1LG2 PTPRC TBX21

Column: mmc1.docx-0-Natural_killer_pannel
Genes (15): CD19 CD27 CD28 CD38 CD69 ENTPD1 HAVCR2 IL2RB IL7R ITGAM KLRG1 MME NCAM1 PTPRC TBX21

Column: mmc1.docx-0-Myeloid_cells_panel
Genes (15): CCR7 CD14 CD19 CD274 CD38 ENTPD1 FOXP3 HAVCR2 IL2RB IL3RA ITGAX NCAM1 PDCD1LG2 PTPRC THBD
